Paper: PMC13568267
Gene lists read by software from the paper's tables and supplementary files (Rummagene). Names were converted to human gene symbols, whatever the organism studied; row order is not kept.

Column: v1.xml-Table_1-Group
Genes (5): C6orf47, PRB3, BAG6, CLIC1, GPANK1
